Source: Rummagene, which extracts columns of genes from supplementary tables. Genes are given as human symbols even where the study used another organism, and not in the table's order.

Genes (1294): KCNQ3, IRX3, WWOX, SLF2, CAPN7, WNT5A, NUB1, PPIA, KLF4, PARD3B, PAPPA2, MIEF1, INTS7, RAI1, LRP5, MGST1, SAFB2, H3C4, XKR9, NR1D2, VAV2, RTN4, NYAP2, GRK2, KRT18, CPNE4, HSP90AB1, SLC1A7, SART1, CAPRIN1, BMAL1, JAZF1, IPMK, RNF10, PPP1R12A, ERP44, EXD2, XPO5, TMEM245, MYO1C, ORC5, GUCY1A1, PRSS23, PRPF4, WRN, CTSH, NAXD, TDRD1, SPEN, P4HB, SCGB1D1, MEGF6, DENND5A, NME7, BCL6, LRATD2, ELAVL4, HOXA10, TXNIP, PTPRA, AGAP3, SLCO4C1, GIT2, CDKN1B, CCNL2, HMCN1, RSRC2, SUPT6H, PTOV1, HOXB13, PPCDC, FBXW11, EFNA1, RPRD1B, RPL37, ZSCAN2, C19orf12, ACTG1, TLE3, HMGCS1, PRR12, CNGA3, ZFR, CUL5, ZNF649, GPBP1, EHF, GNAQ, TASOR, CASZ1, SIPA1, DDX5, LAPTM4B, TEKT3, TPI1, PACS1, H2BC5, KLF6, SEPTIN9, DAB1, STK3, NUP188, TTC6, PRR5L, ARHGDIA, RPL10A, PCED1B, MATN2, HMGXB4, CRKL, LDLR, GRM7, MCF2L2, MB21D2, USP36, CDON, TMPRSS2, TM2D3, RBM14-RBM4, COL5A2, MAP7D2, MLPH, PGAP1, SGSM1, OTOL1, SLC22A3, METTL16, OXR1, CKB, OSBPL8, ZBTB16, ARHGEF7, RP1, RPL6, SPRYD3, KMT2E, SAXO4, TMCO4, VPS51, MICU1, NUCKS1, LGR4, C1orf116, FAM193A, AGPAT3, TOR1AIP2, PTGIS, SMS, THOC1, KLK4, EPB41L4B, TBC1D1, LMBR1, CHD6, DLX1, RBM17, SYTL2, SF3B2, ZNHIT2, SLC35F4, TK1, STUB1, POLDIP2, DCAF8, VGLL4, GLYATL1, AFF4, DNAJC25, AP1M2, LSM14A, SPDEF, PRPF38B, UBR4, UQCC2, KCNH5, C12orf42, HSPA8, PTMA, RPL28, HERC1, CSNK2A1, HNRNPL, HNRNPA0, CSNK1A1, H4C15, DRD2, NMT2, SH2D6, DDHD2, SLC45A3, RPSA, PSEN1, ATP5F1B, OPCML, ZFX, COG1, DMAC1, TFAP2B, PIK3AP1, BRINP1, CBR4, CLCA2, ACTN4, MARCHF6, HHAT, RXYLT1, ABHD2, SLC35F3, RAB3GAP2, SLCO4A1, ANKLE2, BMPR1B, SVIL, CBFA2T2, BAIAP2, GGT1, CLU, AIMP2, FBN1, CD177, RFC2, SIM2, FNBP1L, DNAJB14, MBNL2, POU2AF1, CPED1, BRD1, PEDS1, DESI2, PTCH1, H2BC4, MTOR, CFL1, ZWINT, ZNF350, LNX2, WDR72, POLR1A, CDK5R1, PHF21B, ANAPC1, CTNNA3, RPL35, NELL1, SLC35D2, DHCR7, NHLRC2, MRPL58, SRSF5, HAPSTR1, SMIM47, LAMB1, SNAPC4, DGKI, GRIN1, RACGAP1, PLPP3, QRFP, P2RY1, GNL3, CYSTM1, GGNBP2, METTL25, CDH24, CMBL, GPAT3, PGAM1, STRN4, NDRG1, SSBP3, TMEM229A, UNC5D, RC3H1, OR51E2, SEMA6D, HMGB2, NCKAP1, TFCP2L1, PBX3, NRG3, NET1, PLPP1, TMEM100, EPG5, PAK4, KIF22, EIF2B5, OAZ1, KCNC2, EDA2R, NKIRAS1, LAMA3, TASOR2, UTRN, CRISPLD1, PRKAR1B, USP40, AR, COPS6, CCT6A, NAV3, FCHSD2, BCOR, PEX7, ZMPSTE24, CLSTN2, RPS18, MSMP, SCARB1, PI4KB, KSR2, CPQ, C8orf33, SC5D, GMDS, PRDM15, LAMA5, HOXA13, RUFY1, WIZ, RPS19BP1, FLII, CSKMT, UGCG, KIF26B, E2F7, HMHB1, TVP23C-CDRT4, DONSON, TET3, TMBIM6, PRAC1, OSBPL1A, GASK1B, MSL2, SERP1, DDX17, RNASEH2C, CANX, POU6F2, RPS5, EPS15L1, SLC3A2, RPS15, SUMF2, NPEPPS, AP2B1, ABHD17A, GOLM1, IMMP2L, TPD52L3, MAT2A, WAC, RPL3, PDE7B, SNTB1, RBMS3, RPS12, PAPPA, CROCC, NRXN3, TJP1, SDHA, NKAIN3, KPNB1, CHPT1, ODF2, NOP14, OR10H4, TSPAN7, GREB1, H3-3B, TUBB4B, GALNT16, MAOB, MBTPS1, RPL18, NSMAF, BFSP2, SLC36A1, MESP1, RERE, CFAP221, LHFPL6, BAZ1B, SNRNP70, CYB561, COBL, LINC02210-CRHR1, NFKBIA, RIN2, GAS1, ECE1, RABL6, IQGAP1, RBM7, SLC38A1, L3MBTL1, RAN, ALDH1A1, MERTK, FNIP2, C2orf15, CLK3, POLE3, SYT4, POLN, TBC1D14, SASH1, OVOL2, JUN, ANKH, ATP6V1E1, NELFB, RPL17-C18orf32, UBE2E1, C6orf132, HOXA9, SFPQ, SH3RF1, AQP3, RPL13A, SPINT2, IRF2BP2, SMAD7, DDX56, DOT1L, KCNQ5, GATA2, L3MBTL4, MYBPC1, PUM1, S1PR1, TMEM87A, TBL1XR1, PABPC1, PDLIM5, RPL24, RNASEH1, MYC, RNLS, PPP3CA, TYW1B, TOP1, ANKRD28, CFAP206, KDM2A, UPF1, CPNE8, SF1, ADGRL2, ZNF608, FAM120AOS, NUFIP2, RPS29, ABHD18, GALR1, RACK1, CRYBG1, PIM1, RANBP1, MED15, PRMT2IP, RPL14, ITPRID1, UBE2D3, RPL7, SUMO2, EPCAM, KCNIP4, RAD21, USP7, TOB1, UQCRH, RPL30, MCTP1, IGF1R, RAB18, RPS2, CAMK2N1, COX7A1, KCNH2, TM9SF3, GCN1, RPS6, MELK, NUBPL, NUDT12, SRSF7, ECI1, SMIM7, FLT3, FOXO3, ZNF610, MRPL35, UBA2, MICAL3, HSPD1, GYS2, SHLD1, ACACA, SLC6A11, EIF2AK1, PABPC4, COX8A, HNRNPR, BLCAP, ATG16L1, POLM, NVL, SV2C, ERC2, RUNDC3B, TOP6BL, GLOD4, MYO1D, ADGRG6, EPN3, UBXN1, SPOP, GOLPH3, KCTD12, NLGN1, ZSCAN26, LIMCH1, ATL3, NAPA, SLC39A9, ADAMTS5, TMEM45B, TP53, PDE4D, HOMER2, SLC35B2, BCL2L1, DHX9, FNDC3B, CNBD1, CABCOCO1, TGIF1, CFAP251, CCDC148, NPLOC4, ERG, RPS8, TXNRD1, STK11, SF3A2, PDE4B, RUNX1T1, IQCN, MEIS2, PPP1R36, TPD52, ATP2A2, ZCCHC3, PMS2, FRAT2, COPA, TMEM71, CPLANE1, TSPAN12, TBCD, PRCC, ENOX1, ARL4A, MCCC2, GABRB3, BRD2, SIPA1L2, CXCL8, CORIN, MCM2, HNRNPH1, PCLO, HNRNPLL, KIF15, POTEB2, KAT5, STXBP5L, FARP2, CACNA2D1, RMND5B, SEPTIN2, ABL1, TASP1, LCOR, SOX4, LSS, RPS11, BTBD9, ITGB3BP, NDUFS4, RAB20, TLN2, XRCC4, RPS19, FBXW8, PCBP2, RPS17, NSMCE2, MRPS26, HNRNPC, HNF1B, SLC15A2, SURF4, SLC39A6, MAD2L1, TPRG1, TMTC1, DYNC2I1, RPS10-NUDT3, YWHAZ, DUSP19, TSC22D1, RIT1, TLE4, EIF1, MCL1, IFTAP, THSD4, SAE1, ATXN7L1, LRIG3, RPL13, SET, ACOXL, RHOB, ACSS1, PRDX2, ERBB4, ABCA13, RPL11, PDE9A, PIGY, EMCN, FBXO34, CYB5D2, PMEPA1, NPTN, MGMT, PEAK1, MTERF4, RASSF3, PRPF8, ACTR2, UGT2B10, SIPA1L1, MFHAS1, CDH2, YTHDC1, PREX1, UGT2B28, NCOA5, RPS24, LTO1, PDZRN3, DIDO1, GNAT3, ZFYVE21, ZNF716, CPA6, AIDA, PGLYRP2, MBOAT2, CCND1, FMN2, MNT, OSBPL10, ATF4, FAM76B, EZR, CNP, RPL19, REG3A, NFIX, EFNA5, EXOC4, FAM222B, KLK2, GRID2, FRMPD4, MBNL1, ATP13A4, SMARCC1, NECAB3, CLASP2, AFF3, SDR9C7, PRSS16, ACP3, CNBP, PAFAH1B1, FASN, GLIPR1, EIF3H, CDK11A, RBM39, LRMDA, TBC1D9B, DYNLRB1, ANKRD40, ACVR1B, SPAG17, MAP4, HMBS, POSTN, SRCAP, DDX47, FERMT2, SPRED2, YTHDF1, HTT, MTSS1, PALM2AKAP2, NOP56, DEMA1, GMNC, H4C8, FOXN4, SLC4A10, SCUBE2, COX20, MESP2, VRK1, H4C16, SNRPB2, SUN1, IQCJ-SCHIP1, RPL4, STEAP2, CLK1, CABLES2, UBE2E3, GPR137, MSR1, ENTPD6, RPLP0, YWHAE, ARID4A, MEAF6, TNFSF8, AGTR1, DIPK2A, GDAP1, GTF2B, NTRK3, ID4, KBTBD2, ST7, RPL38, CSTF1, HNRNPA1, CDH26, SLX4IP, ANKRD13D, CWC22, TCAF2, THRAP3, PAFAH1B2, LARGE1, DLG2, HTR1E, C11orf87, NEUROD6, HSP90B1, ATP2B1, ATP6V1G1, PIK3C3, FGD6, MAPKAP1, SREBF1, COX6A1, HNRNPA3, FGF13, SRSF2, KRT4, KIAA1217, ENAM, PTGES3, KLHL14, YTHDF2, SLC37A1, PAH, CTTNBP2NL, PRPF6, TRAF4, KIFC3, SNX5, GPX1, RPL41, KDM4C, XBP1, CLDN12, AGO4, ADRB1, EIF4B, SKI, ZNF331, GSTP1, UBR5, EXT1, PRELID2, OR11H12, GPR149, MMP26, CCDC47, HGS, AP3M2, LUZP1, LSAMP, NCOA1, TUBA1B, URB1, IGF2BP3, SETD1B, USP24, CITED2, TAFA1, SHISA2, TRMT44, ESRP1, ACTR3C, POLG2, ATE1, CAPN8, TPT1, EXPH5, SPOCK3, GRHL2, CNST, IRF2BPL, CHD7, EIF5, MPV17L2, PRKCA, HLA-DMA, TUBB, TDP2, SYN3, PRICKLE1, NUMA1, IQSEC1, HSP90AA1, PDXDC1, C1orf87, MARK2, EEF1A1, ITGA4, NDUFS2, FAAP24, AAK1, FUBP1, CDK19, HNRNPF, SLC28A3, ENO1, FHIT, RIPOR2, YY1, MIA3, PURA, SAPCD2, PRPF39, SIK3, DSE, LHFPL3, TMLHE, TACC3, CUX1, GOLGA3, MTO1, KLC1, TARDBP, ARRDC3, ARF6, CDC23, RSRP1, CYB5D1, RPL12, GPC6, SHQ1, KSR1, AFF1, AKR1A1, VIRMA, EIF4G1, RHPN2, ABR, SEM1, ARID2, CDC42BPB, SRSF3, GAL3ST1, CHKA, SFTPA2, SFMBT1, CDC45, AKAP9, LBR, FBXO10, DOP1B, NKX3-1, SETD4, NACA, PDGFRA, CACNA1H, BRI3, NEK9, HNRNPA2B1, PTPRK, NRARP, CYGB, USP22, RPL31, ASH1L, RBM14, HSPA9, SNX22, POU2AF3, EIF2AK2, HCRTR2, PITPNA, ANO3, TNS3, MCM7, GCOM1, PPP6R2, CCDC190, NSD1, ADRA2A, ZNF614, NFIB, OR2K2, PPP6C, PIN4, GAPVD1, LATS1, ZNF587B, GBA3, RHOBTB3, YBX1, SKAP1, GADD45G, FBRSL1, ACTB, SERPINB11, QTMAN, VPS37B, CCDC82, ATP5MC3, TAOK3, RPS7, YWHAQ, CHRM3, TM7SF2, RERGL, GAPDH, CIT, PGR, UBR2, RUVBL1, PTBP1, DENND1A, ILF3, DOCK4, SBNO1, POM121L12, RPL35A, BRD3, OR4C46, OXCT1, TMPO, WNK2, MBL2, B3GALT4, NSD2, SLC50A1, HIPK2, PITPNB, RBMY1F, ATF7IP, SCAF8, CD9, PEX10, SLC19A1, FN3K, ZBTB20, ASRGL1, LRRFIP1, RNF145, U2AF2, BICC1, THAP9, NOB1, ERICH6B, ANKRD6, MRPL20, EWSR1, NR2F2, IMPDH2, SPON2, SSH2, AKAP6, FAM174B, ATP11B, NDUFB10, SOWAHB, NDUFAF6, GLUD1, FLNB, COL26A1, ZNHIT3, CANT1, RPS3, PRKD1, ATL2, FNTA, CADM1, FBXL14, PFDN1, EIF4G3, MAZ, FOXB2, ATP6V0D2, ADAMTS1, COL14A1, NSUN2, RPS26, PAK2, DNAH5, MIDEAS, SYNJ2, ZBTB39, ID3, SCAPER, C4orf33, EPHB6, FOXN3, UGT2B4, STIP1, REG1A, WNK1, SLC16A7, ALDH1A2, FOXK1, BCKDHB, RCC1, TUBA4A, SLC24A4, KRT86, ZFC3H1, ZPLD1, ZNF207, DIPK1A, RALYL, METTL23, ENTREP2, PLAT, RPL26, H4C5, TIA1, ZNF609, RGS6, CTBP1, ZNF787, TSPAN14, PBX1, TMEM268, G3BP1, YIPF5, SLC2A1, DNAJB4, PCDH15, DAZAP1, DIRAS2, LEF1, PROM1, ATXN7, EIF6, ADGRL3, KIFAP3, RSAD1, FAM89B, FKBP4, ATG4B, RPL18A, PF4, CYB561D2, MATR3, NAALADL2, PRDM5, GPR160, STXBP6, H4C2, H2AX, NR3C1, PHF12, ARFGEF3, UTP6, ADAMTS16, NSG1, KLF3, DUSP4, SLC20A2, SPTBN1, SGK3, PRRC2A, GLI3, DIPK2B, NIN, GPAM, H4C3, SLC23A2, TAF1D, LRRC47, RARB, FAM161B, UPP2, CALR, MDM2, FAM180A, UBC, UVRAG, ZFAND2B, DERA, NXPH1, ESD, ESR1, ZNF704, EIF4A2, RNF213, IPO8, FOXP1, TIMM22, EIF3D, ZNF550, ZNF775, ESRRA, KAT6B, H4C11, XRCC5, STAP2, HNRNPD, RAB26, EML6, PLD1, SERBP1, IPO5, NEK6, ID2, LEMD2, RFPL4B, PPIB, PIP5K1B, STOM, RGMB, ABCB10, DPY19L2, KCNN2, PHB2, MNX1, CNDP2, KRABD2, RARRES1, RBM33, DGKH, PIK3C2B, ZC3HAV1, TCEA3, DEGS1, RBM15, ZCCHC7, PCGF5, CXCR4, EFR3A, SLC1A5, TOLLIP, KCNMA1, HDDC2, PRKDC, GRAMD1A, ITPR1, OPRK1, HOPX, NUDCD3, CDC20B, AMD1, TMED3, ERAP1, PPP1CB, CSRNP1, MACROD2, FAM120A, SLC60A1, ZMYND8, TPCN1, ARID1B, TRIB1, LTA4H, SLC25A6, ACIN1, DOCK10, FAM110B, IFFO1, SELENOF, KHDRBS3, KCTD2, LPCAT3, MCMDC2, NCOR2, RPL27A, LRPPRC, MYH9, GNB1, SRRT, FOXA1, PRLR, RDX, SYNDIG1, WDR74, MAP2K5, PCDH9, RAD23A, MECOM, KHDC4, SSU72, AGBL1, ABCC3, FMN1, ZEB2, PLEKHM3, SAMD4A, GREB1L, SRSF1, OTUB1, UBE3C, PPP1R1C, BCAS3, ZNF816-ZNF321P, DPYS, HYDIN, RBMS1, RPLP2, CHD2, SELENOS, PRKAA1, FBXO4, MRPS23, FAT3, CTPS1, PLCG1, POLR2M, CSNK1D, PPP1R35, GRIK2, AACS, CDK5RAP3, SLC22A24, ACAA2, TBX3, LSM14B, RPS9, AOPEP, TBP, INSIG1, TNRC6B, NOTCH2NLC, CASP2, TRPM4, HMGN1, SDK1, RPL8, ANGPT1, GNB1L, MAML3, PCF11, ZNF503, CNOT9, ARHGAP35, TWF1, ADRM1, DNAAF5, NOS2, RPLP1, BUD31, CDC14A, MAST4, SAP30, ANKRD10, PTPRB, AMZ1, NSUN4
Column: 41467_2020_20820_MOESM23_ESM.xlsx-Supplementary_Data_20-Unnamed_22
Caption: Supplementary Data 20

Genes (1294): XKR9, EIF6, NRG3, SIM2, ACIN1, CCND1, PPIA, RPLP2, AR, ERICH6B, RFPL4B, DDX5, CROCC, PPP1R36, SPOP, PRKCA, BCL2L1, NUCKS1, COX8A, PARD3B, NKX3-1, PRSS23, RPL35, UTP6, GLOD4, FAM180A, PRPF6, SRSF7, FBXW8, POU2AF3, NPTN, CCDC190, GAS1, GNL3, RARB, MYBPC1, NOP56, RAD23A, XRCC5, NSMCE2, TNRC6B, CLK1, RPLP1, EPHB6, PAFAH1B2, ZNF609, ABCA13, WNK2, KLK4, CYSTM1, LCOR, CHD7, TDRD1, ERC2, TMED3, ZBTB20, AKAP6, ID3, CYB5D1, KAT6B, OR10H4, SAP30, HOXA13, PSEN1, AOPEP, EXOC4, SMS, TUBB4B, PI4KB, CNBP, GLIPR1, RXYLT1, UVRAG, PRCC, EIF3H, ANGPT1, MAP7D2, CPNE8, ZNF716, KSR2, ATP6V0D2, POLR2M, COL14A1, UBA2, ADRB1, FAM120AOS, RPS17, FAT3, CYB561, PCED1B, ASH1L, PPP1R1C, SSBP3, ATL3, RIT1, RPS8, PBX1, NFKBIA, SPRED2, MEAF6, COBL, C11orf87, RPS3, FGD6, UBE2E1, MNX1, ATG16L1, SF3A2, C2orf15, KRABD2, DSE, NCKAP1, CNOT9, BMAL1, PAH, IRF2BPL, LRATD2, RACK1, PRPF38B, LARGE1, RPL10A, ACSS1, UBE3C, PAPPA2, UBR2, SYTL2, HNRNPA0, MTERF4, CDC14A, DDX47, GREB1L, RPRD1B, SLC16A7, GPAT3, RPL4, KBTBD2, ATP6V1G1, TIA1, CANX, ZNF503, NAXD, GOLPH3, PAFAH1B1, RNF145, ATP5MC3, DOCK4, RALYL, TFAP2B, TPT1, CLASP2, PEDS1, RPS24, PRDM5, POLR1A, FBXL14, MECOM, MARK2, GREB1, DESI2, IGF2BP3, PRPF4, NR2F2, HCRTR2, LAMA3, KRT18, RBM15, LHFPL3, SFMBT1, SBNO1, YTHDF2, SGSM1, TMPO, OTOL1, ACTN4, SCAF8, MAD2L1, ERBB4, CBR4, HERC1, ARID2, GLUD1, NKIRAS1, NAPA, COL26A1, AQP3, ESRP1, SEPTIN2, ALDH1A1, GRK2, GGNBP2, SRSF3, SEPTIN9, PMEPA1, RBM7, SSU72, FAM89B, MCF2L2, GMNC, DPYS, RARRES1, NIN, EXD2, PDE7B, COX20, ZFR, H4C2, MAPKAP1, TBX3, TBC1D1, NDRG1, FLNB, MAML3, SELENOF, CITED2, LRMDA, SRRT, LNX2, STAP2, LUZP1, CAPN8, RPL26, GASK1B, RAB26, TOLLIP, TMEM229A, PEX7, OR11H12, ZBTB16, TPD52L3, SLC22A24, ZSCAN2, USP36, ZBTB39, SYNJ2, RNLS, TIMM22, DLG2, HSPA8, YY1, EZR, BMPR1B, L3MBTL1, TOR1AIP2, NUFIP2, VRK1, ARID1B, NUMA1, ABCC3, LSM14B, PROM1, SLC39A9, DIPK2B, BFSP2, MED15, MGST1, MERTK, MTOR, STK11, GPC6, CTPS1, HMCN1, NDUFAF6, ANKH, CAPN7, NAV3, DAB1, CCDC47, PIP5K1B, LGR4, NHLRC2, NR3C1, WIZ, CLK3, AKR1A1, RPS19, FNBP1L, METTL23, AMD1, CUX1, SUN1, AP3M2, SAXO4, RNASEH2C, CDC20B, BLCAP, HSP90AA1, RPS19BP1, POLN, ADAMTS1, MRPL20, GALR1, CANT1, TTC6, TACC3, STXBP5L, COG1, CUL5, ATL2, CALR, ANKRD6, SKI, NUP188, RABL6, RERGL, CIT, LAPTM4B, SNAPC4, WRN, FBN1, TP53, THSD4, FKBP4, OSBPL8, H4C11, KLC1, PMS2, JUN, C19orf12, BRD1, TOB1, PLPP1, STOM, MBNL2, ACACA, EIF4B, PPP6C, GNAQ, ZNF207, EPS15L1, RBMS1, TXNRD1, TUBA4A, SPRYD3, CWC22, PABPC4, DEGS1, PTGES3, BCOR, HNRNPC, CCNL2, HLA-DMA, TBP, LDLR, LAMA5, C12orf42, PIK3C3, MYH9, CDK5RAP3, IGF1R, ATP5F1B, MAT2A, SUMF2, IPO8, CHKA, ESD, COX6A1, FLT3, HAPSTR1, ATP6V1E1, GCOM1, OSBPL1A, RPS6, CSNK1D, MRPS26, FAM110B, STIP1, RPSA, HNRNPH1, ABCB10, LSAMP, LEF1, PRR5L, ANKRD13D, ID2, TYW1B, PTBP1, C8orf44-SGK3, PRDX2, RAB3GAP2, KSR1, SLC1A5, NUDT12, GRIK2, SRSF1, DNAJB14, PRKDC, NEK6, SLC50A1, ATXN7, CLCA2, DDX17, RNASEH1, SNTB1, RUFY1, POU2AF1, IMPDH2, HNRNPL, IQCJ-SCHIP1, FBXO4, SMARCC1, MIA3, WNK1, EPG5, WAC, MMP26, SASH1, GRID2, SMIM7, NSUN2, LBR, GTF2B, MSMP, ANKLE2, CPED1, MACROD2, SLC35D2, ATG4B, MBOAT2, HSP90AB1, PRDM15, NDUFS2, CFAP251, CTNNA3, TET3, CNBD1, ESR1, TM2D3, IQCN, SLC28A3, ZMPSTE24, P2RY1, SLF2, BTBD9, CTBP1, ARHGAP35, AP2B1, IFFO1, CORIN, KCTD2, TBC1D9B, ZCCHC7, RUVBL1, FBXW11, FBXO34, NLGN1, CDK11A, HNRNPR, PCDH9, P4HB, YTHDC1, DYNLRB1, ENTPD6, RPL3, ADAMTS5, RNF10, SFPQ, ABR, TPRG1, TMCO4, EMCN, OPCML, OR4C46, RPL24, GRM7, NSMAF, TK1, CHD2, SRCAP, KAT5, TRPM4, HOMER2, PDXDC1, POLDIP2, TNS3, ECI1, TSPAN7, CNGA3, HOXA9, SHISA2, RPL7, SLCO4C1, DEMA1, SDHA, REG1A, IMMP2L, HTR1E, NEUROD6, PAK2, MPV17L2, PCBP2, CFAP221, TMEM71, PGLYRP2, ANAPC1, RPL6, FHIT, ZNF649, TLE4, RPS26, ZNHIT2, MEGF6, DLX1, BCAS3, SLC22A3, HNRNPA1, TMTC1, LMBR1, RANBP1, TGIF1, EHF, GUCY1A1, U2AF2, SLC6A11, SUMO2, KIFC3, CFL1, COL5A2, CXCR4, RAI1, PRRC2B, SDR9C7, KLF3, H2BC5, EPN3, DONSON, UGT2B10, CNST, ENO1, SPDEF, TMEM268, ACOXL, EIF4A2, UBC, NME7, RPS11, ZFX, C6orf132, FN3K, KCTD12, KIAA1217, GOLM1, CDK5R1, PRMT2IP, HYDIN, RNF213, FARP2, NPEPPS, CYB5D2, PDZRN3, TNFSF8, VPS51, RERE, EXPH5, H2BC4, GLYATL1, TCEA3, CDC45, ATE1, CASZ1, UBE2E3, TMEM45B, GPAM, UBR4, YWHAQ, MYC, TMEM100, RBMS3, SCGB1D1, RPS5, CHRM3, C4orf33, CDON, RP1, POLG2, PHB2, UPP2, ESRRA, HNRNPLL, KIF22, ACVR1B, NDUFB10, CADM1, MCMDC2, RPL13A, AGPAT3, POLM, RIPOR2, ORC5, RPL14, ASRGL1, CSKMT, SCARB1, MCTP1, PRELID2, HIPK2, STEAP2, PLAT, RC3H1, CNDP2, FOXO3, NELFB, CKB, ARRDC3, RGMB, FOXN4, SFTPA2, COPS6, FNDC3B, SLC39A6, KIFAP3, SF1, CLSTN2, PEX10, MBL2, WDR74, ZNF610, SPINT2, PREX1, ZNF550, ABHD2, ZNF587B, ZNF816-ZNF321P, IRF2BP2, ST7, FAM120A, MRPL35, FAM174B, DIPK2A, PRRC2A, ANKRD10, SLC45A3, FRMPD4, PTPRB, ELAVL4, METTL25, AFF3, ZNF775, RPS29, LAMB1, PPCDC, SERPINB11, DNAH5, NSUN4, SV2C, PRSS16, RPL12, ZNF614, ADRA2A, UGT2B28, ARID4A, PDE4D, MATR3, RPL30, LINC02210-CRHR1, SLC35F4, EIF1, H3C4, ATP2A2, BUD31, NOS2, ALDH1A2, YWHAZ, TPI1, SF3B2, SIK3, KCNIP4, GOLGA3, UBR5, COPA, LRIG3, NRXN3, FASN, SLC4A10, UTRN, SCAPER, DAZAP1, MRPL58, SAFB2, PPIB, GPR160, SNRPB2, KCNMA1, RUNDC3B, SUPT6H, MCM2, KRT4, ADGRG6, COX7A1, RSRP1, YWHAE, SET, AGTR1, PAPPA, TMEM87A, TUBB, SLC35B2, OTUB1, TPD52, ITGB3BP, HMGCS1, C8orf33, MAZ, OXR1, ARF6, MCCC2, LRRFIP1, DDX56, SLC38A1, MSR1, AGAP3, ACAA2, RHOBTB3, ZNF331, ERG, RPL28, RPS2, NR1D2, AIMP2, METTL16, H4C8, MAOB, ENAM, PDLIM5, BCL6, PIK3C2B, PHF21B, KRT86, SYN3, TMLHE, EIF3D, PPP1R35, POM121L12, CCT6A, NYAP2, DIDO1, CDKN1B, ACP3, CHD6, HGS, KCNQ5, MSL2, GNB1L, SLC25A6, RPL13, RPLP0, CBFA2T2, KLF6, OR2K2, DNAAF5, SETD4, RPL37, TBL1XR1, CMBL, SMAD7, RBM14-RBM4, MESP2, CPNE4, SLC23A2, TAFA1, SYNDIG1, HNRNPA2B1, ACTR3C, NMT2, EML6, SIPA1L2, PIK3AP1, NCOA1, SH3RF1, ODF2, ADRM1, CTTNBP2NL, NUB1, KHDRBS3, FAM222B, ACTR2, ADGRL3, FOXB2, PRICKLE1, CASP2, EWSR1, SLC19A1, XPO5, FOXN3, DHX9, SNRNP70, SNX22, CABLES2, FMN1, GNB1, ZNHIT3, RTN4, PHF12, PPP1R12A, SERP1, H4C15, SLC37A1, RACGAP1, ANKRD40, JAZF1, NXPH1, FMN2, DOP1B, KIF26B, RAB18, CDC42BPB, NFIX, NUDCD3, CACNA1H, KDM4C, ZFAND2B, DRD2, REG3A, TM7SF2, CAPRIN1, CDH2, TRIB1, ZWINT, LRP5, CABCOCO1, IRX3, FAM161B, CHPT1, SELENOS, GBA3, GRIN1, TDP2, ATP2B1, TASP1, NSD2, PITPNB, TASOR2, EFR3A, THAP9, MDM2, GMDS, PCLO, SDK1, ABL1, POU6F2, HDDC2, MCM7, RPL11, HOPX, RUNX1T1, PRPF39, LSS, RGS6, DDHD2, DUSP19, PBX3, PTOV1, DUSP4, PACS1, CSTF1, TXNIP, PLCG1, DNAJC25, EEF1A1, FNIP2, FLII, SKAP1, THOC1, ID4, HNRNPD, TVP23C-CDRT4, MAST4, PPP3CA, SPAG17, DMAC1, SEM1, CRISPLD1, SREBF1, MEIS2, ZNF704, RAD21, AACS, GCN1, PABPC1, MARCHF6, FBXO10, CDK19, PRKD1, FNTA, DGKH, ACTG1, VPS37B, PFDN1, ACTB, ZFC3H1, KPNB1, HOXB13, SPON2, NOP14, NDUFS4, PGR, AAK1, IQGAP1, CAMK2N1, TFCP2L1, AFF4, RPL41, RPL18, TASOR, GABRB3, KCNN2, RMND5B, HNRNPA3, ATF7IP, SYT4, CTSH, H4C5, ILF3, PPP1CB, ERAP1, KCNH2, RBMY1F, CLU, SLC20A2, MLPH, NVL, L3MBTL4, ITGA4, MTSS1, TLN2, CDH24, ITPR1, GIT2, SRSF2, GPX1, FBRSL1, FAAP24, KLHL14, UQCRH, FERMT2, RAB20, SNX5, MATN2, ADAMTS16, RPL27A, CDH26, SOX4, PRR12, DERA, LPCAT3, BRD3, PTPRA, PLPP3, RBM17, FOXK1, DENND5A, AKAP9, AGBL1, HNRNPF, BCKDHB, CD9, NTRK3, TBCD, TBC1D14, NCOR2, B3GALT4, CNP, EFNA5, KLF4, ANO3, RPL17-C18orf32, SART1, SHLD1, NSD1, SURF4, TOP1, TMEM245, PEAK1, BAZ1B, BICC1, SLC36A1, MIDEAS, PDE4B, RDX, HSPA9, SLX4IP, PCDH15, HMHB1, EIF2AK1, DPY19L2, RPS18, NAALADL2, CCDC82, FCHSD2, TPCN1, ATXN7L1, RSRC2, PITPNA, PTMA, SLC60A1, CCDC148, PCGF5, SPOCK3, GYS2, RPS10-NUDT3, TMPRSS2, QTMAN, HSP90B1, FOXP1, OR51E2, ECE1, MBTPS1, KCNH5, PCF11, BRI3, YIPF5, NRARP, TJP1, EIF2AK2, RASSF3, SHQ1, DHCR7, CFAP206, TUBA1B, ATF4, YBX1, MBNL1, NELL1, MELK, GSTP1, ARHGDIA, MAP4, LTA4H, TRMT44, ANKRD28, TOP6BL, PAK4, WNT5A, GGT1, NFIB, VAV2, ZPLD1, ARL4A, GLI3, EIF4G3, RFC2, HSPD1, PF4, DCAF8, MICAL3, EFNA1, EPCAM, STRN4, USP7, BAIAP2, SRSF5, RBM14, POLE3, LHFPL6, MFHAS1, TCAF2, PURA, GPR137, TLE3, VGLL4, RBM39, NOB1, FGF13, DGKI, ZFYVE21, GNAT3, RPL8, NACA, CACNA2D1, YTHDF1, PIN4, SLC24A4, H3-3B, EPB41L4B, ABHD18, DNAJB4, USP40, CSNK1A1, DIPK1A, PLEKHM3, PLD1, PTPRK, SAPCD2, USP22, PRKAR1B, CRYBG1, SAE1, PRKAA1, SCUBE2, AGO4, SLC2A1, HMGN1, ARHGEF7, TARP, ZNF350, CSRNP1, DIRAS2, G3BP1, PIGY, EIF4G1, KDM2A, EIF5, NCOA5, RCC1, KHDC4, TM9SF3, THRAP3, PALM2AKAP2, USP24, RPL31, TAF1D, GATA2, DENND1A, IPO5, AIDA, HTT, NPLOC4, CDC23, FUBP1, ZNF787, URB1, WWOX, ADGRL2, LEMD2, KCNQ3, CYB561D2, RPS7, MICU1, OPRK1, QRFP, TSPAN12, CRKL, UQCC2, TAOK3, BRD2, RPL19, ZCCHC3, S1PR1, LSM14A, NOTCH2NLC, PPP6R2, SVIL, OVOL2, RHOB, SERBP1, AMZ1, ACTL10, MAP2K5, DYNC2I1, KMT2E, CXCL8, PRLR, ENOX1, MRPS23, TSC22D1, STUB1, SETD1B, TSPAN14, GPBP1, RPL18A, SEMA6D, WDR72, IFTAP, UNC5D, NET1, RPL35A, SLC35F3, TWF1, CYGB, VIRMA, MYO1D, LIMCH1, DOT1L, GAL3ST1, AFF1, PRPF8, RHPN2, GADD45G, TMBIM6, UBXN1, RSAD1, RIN2, ENTREP2, PIM1, ZSCAN26, MTO1, NECAB3, IPMK, TARDBP, EIF2B5, RAN, PRAC1, LATS1, LRRC47, PDGFRA, XRCC4, MNT, OAZ1, IQSEC1, HMGXB4, NUBPL, FAM193A, MIEF1, CD177, GRHL2, UPF1, ATP13A4, SSH2, ZC3HAV1, SAMD4A, RPS15, ATP11B, PTGIS, AP1M2, POTEB2, HMGB2, EXT1, NSG1, PUM1, DOCK10, ARFGEF3, OSBPL10, BRINP1, UGT2B4, GAPDH, MB21D2, RPL38, FOXA1, E2F7, SOWAHB, ZNF608, MCL1, XBP1, HNF1B, MESP1, CPQ, STK3, FAM76B, GRAMD1A, LRPPRC, CPA6, PTCH1, GAPVD1, INSIG1, TRAF4, ABHD17A, H2AX, TEKT3, HMBS, UBE2D3, STXBP6, PGAP1, KLK2, SLC3A2, RBM33, OXCT1, SPEN, EDA2R, GDAP1, NEK9, GPR149, RPS9, MYO1C, LTO1, RPS12, C1orf87, SLCO4A1, PGAM1, ERP44, SIPA1, SIPA1L1, SH2D6, KCNC2, UGCG, NKAIN3, SPTBN1, SLC1A7, ZEB2, FRAT2, SC5D, H4C3, CSNK2A1, ITPRID1, SLC15A2, HOXA10, CPLANE1, C1orf116, HHAT, INTS7, MGMT, KIF15, PDE9A, POSTN, GALNT16, ZMYND8
Column: 41467_2020_20820_MOESM23_ESM.xlsx-Supplementary_Data_20-Unnamed_23
Caption: Supplementary Data 20

Paper: PMC7854732 (part 1 of 4)
